Gene lists read by software from the paper's tables and supplementary files (Rummagene). Names were converted to human gene symbols, whatever the organism studied; row order is not kept.

Genes (14): FAU, HTR1E, RPS17, RPS18, RPS19, RPS20, RPS21, RPS23, RPS24, RPS25, RPS26, RPS27, RPS28, RPS29
Column: mgen-10-01276-s001.pdf-1-S16

Paper: PMC11296321
